Paper: PMC10302540 (part 13 of 19)
Gene lists read by software from the paper's tables and supplementary files (Rummagene). Names were converted to human gene symbols, whatever the organism studied; row order is not kept.

Column: mmc5.xlsx-G1_VE-Names_of_the_transcripts_with_Gi1_0_015
Caption: Table S5
Genes (871): ABCA13, ABCA3, ABCA6, ABCA8, ABCA9, ABCB1, ABCB4, ABCD2, ABI3BP, ABO, ACACB, ACADL, ACBD7, ACHE, ACKR1, ACSL6, ACSM3, ACSM5, ACSS3, ACTA1, ACTN2, ADAM22, ADAM28, ADAMTS16, ADAMTS18, ADAMTS8, ADAMTSL3, ADARB2, ADCY2, ADCY5, ADGRD1, ADGRG2, ADH1B, ADH1C, ADORA1, ADRA2A, ADRA2B, AFF2, AFF3, AGT, AKAP19, ALDH1A1, ALDH1A2, ALDH1L1, ALKAL2, ALOX15, AMIGO1, AMOT, AMPD1, AMY1A, ANGPT1, ANGPTL1, ANGPTL7, ANK2, ANKRD23, ANKRD44, ANKRD6, ANKS1B, ANO5, AOX1, AP3B2, APBB1, APOBEC2, APOD, AR, ARFGEF3, ARHGAP20, ARHGAP6, ARHGEF26, ARK2C, ARMCX2, ARNT2, ART5, AS3MT, ASB12, ASRGL1, ASTN1, ASXL3, ATOH8, ATP1A2, ATP2A1, ATP2B2, ATP6V0E2, ATP8A1, ATRNL1, B3GALT2, B3GALT5, BANK1, BCL2, BEND5, BEND7, BEX2, BHLHE22, BHMT2, BICC1, BMP3, BNC2, BPIFB1, BTNL9, C16orf89, C1QTNF3, C1QTNF7, C1orf115, C3orf70, C4A, C7, C9orf152, CA3, CA8, CACNA1D, CACNA1S, CACNA2D1, CACNA2D2, CACNB4, CACNG6, CADM1, CADPS2, CAMK2B, CAND2, CAPN13, CAPN6, CASQ1, CCDC110, CCDC85A, CCL14, CCL19, CCN5, CCR2, CCSER1, CD19, CD200, CD79A, CDO1, CECR2, CEL, CELF2, CES1, CFAP91, CFTR, CGNL1, CGREF1, CHAD, CHDH, CHL1, CHPT1, CHRDL1, CHRDL2, CHRFAM7A, CHRNA7, CHST10, CHST6, CHST9, CILP, CKM, CKMT2, CLCN4, CLDN10, CLDN11, CLDN3, CLDN8, CLGN, CLIC5, CLIC6, CLU, CLUL1, CMYA5, CNKSR2, CNNM1, CNR1, CNTN3, CNTN4, COCH, COL19A1, COL21A1, COL4A3, COL4A4, COL6A6, COLGALT2, COMP, CP, CPEB1, CPED1, CPXM2, CR1, CR2, CRACD, CRB2, CRISP3, CRTAC1, CSMD1, CST1, CST4, CTTNBP2, CX3CL1, CX3CR1, CXCL12, CYP11A1, CYP1B1, CYP26A1, CYP27A1, CYP4B1, CYP4X1, CYSLTR1, DACH1, DACT2, DAGLA, DCHS2, DCLK1, DDIT4L, DDR2, DEPTOR, DERL3, DES, DIPK1C, DLEC1, DLG2, DLGAP1, DMBT1, DMGDH, DMRT3, DMRTA2, DOK5, DPT, DTNA, DUSP26, DYNC1I1, ECRG4, EFCAB6, EFHC2, EFHD1, EGF, ELAPOR1, ELN, ELOVL2, EMID1, ENO3, ENPP1, ENPP3, ENPP4, ENPP5, ENPP6, ENTREP1, ENTREP2, EPDR1, EPHA3, EPHA7, EPHB1, EPS8, EPYC, ERBB4, ERICH5, ERN2, ESRRG, ETV1, EXTL1, EYA1, EYA2, EYA4, F10, F5, FAM107A, FAM110B, FAM13C, FAM149A, FAM171A1, FAM184A, FAM184B, FAM221A, FAM3B, FAM47E, FAT3, FAT4, FCRL5, FDCSP, FGF13, FGF14, FGF18, FGF2, FGF7, FGFBP2, FILIP1, FMO2, FMO3, FNDC5, FOXA1, FOXD3, FOXJ1, FOXP2, FRAS1, FREM1, FREM2, FRY, FRZB, FXYD1, FXYD6, GABRB2, GABRB3, GABRP, GALNT16, GALNT17, GALNT5, GAP43, GASK1A, GATM, GCNT2, GDA, GDF10, GDF5, GFRA1, GFRA3, GKAP1, GLB1L2, GLRB, GLS2, GLYATL2, GNAZ, GNG7, GP1BA, GPAT2, GPC3, GPC4, GPD1, GPIHBP1, GPRASP1, GPRC5B, GPT, GREM2, GRIK3, GRIN2A, GSPT2, GSTA1, GSTM5, GULP1, GYG2, HAAO, HAND2, HGF, HID1, HIF3A, HLF, HNF4G, HP, HRC, HS3ST2, HS3ST4, HSPB6, HSPB7, HTR2B, HUNK, HYDIN, ICA1, IGF1, IGFBP5, IGFBPL1, IGSF10, IGSF11, IKZF3, IL17D, IL17RB, IL17REL, IL34, INA, INMT, IP6K3, IQCN, IRAG2, IRX6, ISL1, ISLR2, ITGA8, ITGBL1, ITM2A, JAKMIP2, JAM2, JCHAIN, JSRP1, KATNAL2, KBTBD12, KCNA3, KCNA6, KCNE3, KCNH1, KCNH2, KCNH8, KCNJ11, KCNK2, KCNT1, KCNT2, KDM5D, KEL, KIAA1755, KIF1A, KIRREL3, KIT, KLF15, KLHDC8A, KLHDC9, KLHL23, KLHL34, KLHL41, KRT19, KRT7, KSR2, L3MBTL4, LDB3, LDOC1, LGI2, LGR5, LHFPL1, LIFR, LMO3, LMOD1, LMOD2, LMOD3, LONRF2, LOXL4, LPL, LRFN5, LRIG1, LRP1B, LRRC2, LRRC4C, LRRN1, LRRN2, LTF, LUZP2, LXN, LYZ, M1AP, MACF1, MAN1C1, MAOB, MAP6, MAP7D2, MAP9, MAPK4, MAPT, MB, MCF2L, MECOM, MEF2C, MEGF10, MEI1, MEOX2, MESP1, MFAP4, MFSD6L, MGAT3, MGP, MGST1, MIA, MICU3, MITF, MLPH, MLXIPL, MMRN1, MPDZ, MPP2, MPPED2, MRAP2, MS4A1, MSI1, MSMB, MT3, MTARC2, MUC4, MUC5B, MYADML2, MYB, MYBPC1, MYBPC2, MYCN, MYEF2, MYH1, MYH11, MYH2, MYH6, MYH7, MYH7B, MYL1, MYL11, MYL2, MYL3, MYLK3, MYO18B, MYO3A, MYO5C, MYOM1, MYOT, MYOZ1, MYOZ2, MYOZ3, MYRIP, NAALADL2, NALCN, NAP1L3, NBEA, NCAM2, NCMAP, NDNF, NEB, NECTIN3, NEFH, NEGR1, NEURL1, NEXMIF, NFATC2, NHSL2, NIPSNAP3B, NKX2-3, NLGN1, NLGN3, NOS2, NOVA1, NPAS3, NPTXR, NPY1R, NR2F1, NR3C2, NRAP, NRG2, NRK, NRXN1, NRXN2, NRXN3, NSUN7, NTF3, NTRK2, NTRK3, NTS, NUDT10, OCA2, OGN, OLFM1, OMD, OSR1, OXER1, OXGR1, PACRG, PADI2, PAK3, PARD3B, PARM1, PAX1, PBX1, PCDH19, PCDH20, PCLO, PCOLCE2, PCYT1B, PDE11A, PDE1A, PDE5A, PDE6B, PDGFD, PDGFRL, PDK4, PDLIM3, PDZRN4, PEBP4, PEG10, PEG3, PELI2, PENK, PGCKA1, PGM5, PGR, PHKG1, PI16, PIGR, PIP5K1B, PKDCC, PKHD1L1, PKIA, PLA1A, PLA2G2A, PLA2G2D, PLAAT5, PLAC8, PLAC9, PLCB4, PLCE1, PLCH1, PLCL2, PLCXD3, PLEKHB1, PLEKHS1, PLIN1, PLIN4, PLN, PLP1, PLPP3, PLXNC1, PNMA2, PNMA3, PNMA6A, PNMA8A, PNMA8B, PODN, PODXL2, POMC, POU2AF1, POU2AF3, PPARG, PPARGC1A, PPM1H, PPP1R1A, PPP1R1B, PPP1R9A, PRB3, PRELP, PREX2, PRG4, PRH2, PRKAA2, PRKAR2B, PRKD1, PRKN, PRND, PROM1, PRR4, PRSS21, PRUNE2, PTCH2, PTGDS, PTGFR, PTGIS, PTH2R, PTN, PTPRT, PYGM, PYGO1, RAB9B, RAI2, RANBP17, RARB, RARRES1, RASSF9, RBM11, RBM20, RBM24, RBP4, RBP5, RERG, RGN, RHBDL3, RIC3, RIMKLA, RIMS4, RIPPLY3, RNF150, RNF157, RNF180, RNF212, ROBO2, RORB, RPRM, RPS6KL1, RSPO3, RTL5, RUNX1T1, S100A1, SALL2, SAMD12, SARM1, SBK1, SBSPON, SCARA3, SCGB3A1, SCIN, SCN4A, SCN5A, SCN7A, SCN9A, SCUBE2, SCUBE3, SELE, SELENBP1, SELP, SEMA3D, SEMA3E, SEMA3G, SERPINA5, SFRP4, SFRP5, SGCA, SGCD, SGCG, SGSM1, SH3BGRL2, SHE, SHISA9, SIM2, SLAIN1, SLC16A4, SLC1A1, SLC1A2, SLC1A7, SLC27A6, SLC2A10, SLC2A4, SLC34A2, SLC44A4, SLC4A4, SLC60A1, SLC6A16, SLC7A2, SLC8A3, SLC9A2, SLC9A4, SLCO4C1, SLCO5A1, SLIT2, SLIT3, SLITRK4, SLITRK5, SLN, SMAD9, SMC1B, SMOC2, SMPDL3B, SMPX, SMTNL2, SNED1, SNURF, SNX31, SOBP, SORBS1, SORBS2, SORCS1, SOSTDC1, SOWAHA, SOX10, SOX21, SOX5, SOX8, SPATA13, SPATA6, SPEF2, SPIB, SPOCK3, SRL, ST6GAL1, ST6GAL2, STAC2, STAG3, STK33, STOX1, STXBP6, SUSD5, SV2A, SV2B, SVIP, SYCP2, SYDE2, SYN2, SYNDIG1, SYNE4, SYNPO2, SYPL2, TACR1, TAFA5, TCAP, TCEAL2, TCIM, TDRD10, TENT5C, TESC, TF, TFF3, TG, TGFBR3, THBS4, THSD7A, THSD7B, TLCD3B, TLCD4, TLE2, TLR7, TMEM100, TMEM108, TMEM119, TMEM132C, TMEM150C, TMEM163, TMEM170B, TMEM178A, TMEM200C, TMEM255A, TMEM35A, TMEM38A, TMEM71, TMOD4, TMPRSS2, TMSB15A, TMT1A, TNFRSF17, TNIK, TNNC1, TNNC2, TNNT3, TNXB, TRDN, TRIM72, TRMT9B, TRO, TRPV6, TSPAN12, TSPAN8, TSPOAP1, TSPYL5, TTC28, TTN, TUB, TUBB2B, TXLNB, UCHL1, UGT1A6, UGT1A7, UGT1A9, UGT8, UNC45B, UPK1B, USP51, USP9Y, UTY, VASH2, VCAM1, VEGFD, VIPR2, VPREB3, VTCN1, VWDE, WFDC2, WNK2, WNK3, WSCD1, WSCD2, XIRP2, XPNPEP2, YBX2, ZBED3, ZBTB10, ZBTB16, ZDHHC15, ZDHHC2, ZFP28, ZFP3, ZFPM2, ZFR2, ZG16B, ZMAT1, ZNF135, ZNF214, ZNF253, ZNF280B, ZNF347, ZNF354C, ZNF385D, ZNF420, ZNF423, ZNF43, ZNF471, ZNF541, ZNF667, ZNF711, ZNF737, ZNF813, ZNF844, ZNF853, ZSCAN18

Column: mmc5.xlsx-G2-VE-Names_of_the_transcripts_with_Gi2_-0_02
Caption: Table S5
Genes (97): ABCA13, ACBD7, ADH7, ALDH3A1, ARHGEF26, ATP13A4, ATP13A5, BPIFB1, CACNA1B, CCDC190, CEACAM5, CEACAM7, CEL, CLDN10, CLDN3, CLDN7, CXCL17, CYP26A1, DAPL1, DMRTA2, ELF3, EPCAM, EPHX3, ERN2, FA2H, FAM3B, FAM3D, FDCSP, FKBP6, FOXA1, FOXJ1, FUT6, GABRP, GDA, GLB1L2, GLS2, GPX2, GSTA1, INA, KRT13, KRT19, KRT24, KRT8, KRTCAP3, MAP7D2, MRAP2, MSMB, MTARC1, MUC20, MUC4, MYB, MYO3A, NOS2, NPM2, NSUN7, NTS, OCA2, PCP4L1, PGCKA1, PLAC8, PNCK, PODXL2, PPP1R1B, PRR15L, PRSS21, RIPPLY3, RNF183, SACK1E, SAMD12, SLC34A2, SLC44A4, SLC9A4, SMC1B, SNX31, SOX2, SOX21, SPRR3, STAG3, SUSD4, SYCP2, SYNE4, TDRD5, TJP3, TLX2, TMPRSS11A, TMPRSS11B, TMPRSS2, UGT1A6, UGT1A7, UGT1A9, UPK1B, WFDC2, WNK2, YBX2, ZFR2, ZNF541, ZYG11A

Column: mmc5.xlsx-G2_VE-Names_of_the_transcripts_with_Gi2_0_02
Caption: Table S5
Genes (305): ABCC9, ABRA, ACTA1, ACTC1, ACTN2, ADAMTS12, ADAMTS15, ADAMTS16, ADAMTS2, ADCY2, AGBL1, AGTR1, AJAP1, AKAP6, ALPK2, AMPD1, ANGPTL1, ANGPTL7, ANKRD1, ANKRD23, ANO5, APCDD1L, APOBEC2, ARSI, ART3, ATP1A2, ATP2A1, BEST3, BICC1, BPIFC, CA3, CACNA1S, CACNG1, CACNG6, CALHM5, CAMK2A, CAP2, CASP14, CASQ1, CASQ2, CAVIN4, CCBE1, CCNA1, CDH15, CDH2, CDSN, CHGB, CHRDL2, CHRNA1, CHRNG, CILP, CKM, CKMT2, CLMP, CMYA5, CNGB1, COL10A1, COL11A1, COL12A1, COL1A1, COL1A2, COL24A1, COL3A1, COL4A6, COL5A1, COL5A2, COL6A3, COL8A1, CORO6, CPA4, CSDC2, CSMD2, CSPG4, CYP26B1, DACT1, DCLK1, DDIT4L, DDN, DDR2, DEFB103B, DES, DIRAS1, DOK5, DSC1, DSCAM, DSG1, DUSP26, DYSF, EBF2, EEF1A2, ELMOD1, ENO3, EREG, F13A1, FABP4, FAP, FBN1, FGF5, FHL1, FIBIN, FLNC, FLRT2, FLRT3, FN1, FNDC1, FOLR3, GPC6, GSDMA, HECW1, HEPHL1, HRC, HSPA12A, HSPB2, HSPB3, HSPB6, HSPB7, HTR7, IGDCC4, IGFL2, IGFN1, IL24, INHBA, IP6K3, ITGA7, ITIH4, JPH2, KANK4, KBTBD12, KCNA7, KCND2, KIRREL1, KLHL30, KLHL4, KLHL41, KLK5, KLK7, KRT1, KRT75, KRTDAP, L1CAM, LAMA2, LCE3D, LCE3E, LDB3, LHX1, LMOD2, LMOD3, LRRC15, LRRC17, LRRC2, LRRC39, MAMDC2, MAP1A, MB, MEF2C, MFAP5, MLIP, MME, MMP1, MMP10, MMP13, MMP16, MMP2, MMP3, MN1, MSX2, MUSK, MUSTN1, MXRA5, MYADML2, MYBPC1, MYBPC2, MYBPH, MYH1, MYH13, MYH2, MYH3, MYH6, MYH7, MYL1, MYL11, MYL2, MYL3, MYL4, MYLK2, MYLK3, MYO18B, MYOM1, MYOM2, MYOM3, MYOT, MYOZ1, MYOZ2, MYOZ3, MYPN, NAV3, NCAM1, NEB, NEFL, NEXN, NGF, NNMT, NOG, NRAP, NT5E, PADI2, PAEP, PALM2AKAP2, PCDHGA12, PCDHGC5, PDE3A, PDK4, PDLIM3, PHKG1, PKNOX2, PLN, PLPP7, PLXNC1, PNLIPRP3, POPDC3, POSTN, PPP1R1A, PPP1R27, PRKAG3, PRKG1, PRUNE2, PWWP3B, PYGM, RAPSN, RBM24, RELN, RGS4, RPL3L, S100A1, S100A7A, SCARA5, SCN2B, SCN4A, SCN5A, SCT, SEMA3C, SERPINE1, SFRP1, SFRP2, SFRP4, SGCA, SGCD, SGCG, SHISAL1, SLC22A3, SLC6A11, SLC6A2, SLC8A3, SLITRK4, SLN, SMPX, SMTNL1, SMTNL2, SOHLH2, SORCS2, SPOCK1, SPRR2G, SPTLC3, SRL, SRPX, ST8SIA2, STAC3, SYNPO2, SYNPO2L, SYPL2, TBX15, TCAP, TENM2, TGFBI, THBS1, THBS2, THBS4, TIMP3, TLL1, TMOD4, TNFAIP6, TNN, TNNC1, TNNC2, TNNI1, TNNI2, TNNT1, TNNT3, TPM2, TRDN, TRIM54, TRIM55, TRIM63, TRIM72, TTN, TXLNB, UNC45B, USP2, VCAN, VEGFC, VGLL3, WNT7A, XIRP1, XIRP2, ZNF469

Column: mmc5.xlsx-G3-VE-Names_of_the_transcripts_with_Gi3_-0_02
Caption: Table S5
Genes (354): A2ML1, AADAC, AADACL2, ABCA12, ABCA8, ABLIM1, ABO, ACER1, ACP3, ADGRF1, ADH1B, ADH1C, ADH7, AIF1L, AKR1B10, ALDH3A1, ALDH3B2, ALOX12, ALOX12B, ANKRD35, ANXA1, ANXA9, AQP3, AQP5, ARG1, ASPG, ATP10B, ATP12A, ATP13A4, ATP13A5, ATP6V0A4, AZGP1, B3GNT6, BARX2, BBOX1, BCAS1, BICDL2, BMP3, BNIPL, BPIFB1, BPIFC, BSPRY, C15orf62, C1orf116, C9orf152, CALML5, CAPN14, CAPNS2, CD177, CD24, CDH26, CEACAM1, CEACAM5, CEACAM6, CEACAM7, CERS3, CFTR, CGN, CHL1, CHST9, CIDEA, CIMAP2, CKMT2, CLCA4, CLDN17, CLDN4, CLDN8, CLIC3, CNFN, COBL, CRCT1, CRISP3, CRNN, CRYM, CSTA, CSTB, CWH43, CXCL17, CXCR2, CYP2C18, CYP2C19, CYP2C9, CYP2E1, CYP3A5, CYP4B1, CYP4F12, CYP4F22, CYP4F3, CYSRT1, DAPL1, DEFB1, DEFB103B, DEFB4A, DEGS2, DENND2C, DHRS9, DKK4, DLG2, DMBT1, DMKN, DSC1, DSC2, DSG1, DSG3, DUOX2, DUOXA2, EDAR, EHF, ELF3, ELF5, EMP1, ENDOU, EPGN, EPHX3, EPS8L1, EREG, EVPL, EVPLL, EXPH5, FAM25A, FAM25G, FAM3B, FAM3D, FETUB, FLG, FLG2, FMO2, FOXN1, FOXP2, FUT2, FUT3, FUT6, GABRP, GBP6, GCNT3, GCOM1, GDA, GDPD3, GGT6, GNRHR, GPR15LG, GRHL1, GRHL3, GSDMA, GSTA1, GUCY2C, HAL, HEPHL1, HLF, HOPX, HPGD, HRNR, HS3ST6, HTR3A, IKZF2, IL1RN, IL36A, IL36B, IL36RN, IVL, KLHDC7A, KLK10, KLK11, KLK12, KLK13, KLK14, KLK5, KLK6, KLK7, KLK8, KLK9, KPRP, KRT1, KRT13, KRT2, KRT23, KRT24, KRT3, KRT4, KRT6B, KRT6C, KRT78, KRT80, KRTDAP, LAMB4, LCE3D, LCE3E, LCN2, LGI3, LIPH, LIPK, LIPN, LRRC4, LTF, LY6D, LY6G6C, LYNX1, LYPD2, LYPD3, MAB21L3, MAB21L4, MACC1, MAL, MALL, MB, MLIP, MPP7, MPZL3, MUC15, MUC20, MUC21, MUC4, MUC5B, MYH14, MYH2, MYH7, MYO5B, NCCRP1, NEBL, NIPAL1, NOS1, OCLN, OTOP2, OTOP3, OVOL1, P2RY1, PADI1, PAX9, PCP4L1, PDZK1IP1, PGCKA1, PGLYRP3, PGLYRP4, PI3, PIGR, PLA2G2A, PLA2G3, PLA2G4D, PLA2G4E, PLA2G4F, PNLIPRP3, POF1B, PPL, PPP1R3C, PRSS27, PRSS3, PSCA, PSORS1C2, RAB25, RAET1E, RAET1L, RASAL1, RDH12, RHBG, RHCG, RNF222, RNF39, RPTN, S100A12, S100A7, S100A7A, S100A8, S100A9, S100P, SACK1C, SASH1, SBSN, SCEL, SCNN1A, SCNN1B, SCNN1G, SDR9C7, SERPINB11, SERPINB12, SERPINB13, SERPINB2, SERPINB3, SERPINB4, SH3BGRL2, SLC10A6, SLC13A4, SLC15A1, SLC16A6, SLC16A7, SLC16A9, SLC26A9, SLC27A6, SLC39A2, SLC5A1, SLC6A14, SLC6A4, SLC9A3, SLC9A4, SLPI, SLURP1, SNX31, SOWAHB, SOX21, SPAG17, SPINK5, SPINK7, SPNS2, SPRR1A, SPRR1B, SPRR2A, SPRR2B, SPRR2D, SPRR2E, SPRR2F, SPRR2G, SPRR3, SPRR4, SPTSSB, ST6GALNAC1, STEAP4, STX19, SULT2B1, SYNPO2L, SYTL5, TACR1, TCN1, TENT5B, TEX101, TF, TGM1, TGM3, TGM5, THEM5, TJP3, TM7SF2, TMC5, TMEM45B, TMPRSS11A, TMPRSS11B, TMPRSS11D, TMPRSS11F, TMPRSS2, TPRG1, TTC22, TTC39A, TTC9, UGT1A7, UNC93A, UPK1A, UPK1B, VSIG10L, VSIG2, VSIG8, WFDC12, ZBTB7C, ZDHHC21, ZG16B, ZNF185, ZNF750

Column: mmc5.xlsx-G3_VE-Names_of_the_transcripts_with_Gi3_0_01
Caption: Table S5
Genes (790): A1BG, ACAN, ACTA2, ACY3, ADAM12, ADAM19, ADAM8, ADAMDEC1, ADAMTS12, ADAMTS13, ADAMTS14, ADAMTS16, ADAMTS2, ADAMTS6, ADAMTS7, ADGRB2, ADGRE1, ADRA1B, AEBP1, AIM2, ALDH1B1, ALPK2, AMH, AMIGO2, AMZ1, ANO4, APBA2, APCDD1L, APLN, APLP1, APOBEC3F, APOBEC3G, APOC1, APOC2, APOE, ARHGAP22, ARHGEF25, ARMC9, ARPC1B, ARSI, ARSL, ARTN, ASPHD1, ASPN, ATP8A2, AURKB, AXL, B3GAT3, B4GALNT1, B4GALNT4, BAG2, BARX1, BASP1, BATF3, BBC3, BCAS4, BCL2A1, BEND6, BGN, BIRC5, BIRC7, BMP1, BMP8A, BRICD5, BRSK1, BST2, C1QA, C1QB, C1QC, C1QL1, C1QL4, C1QTNF1, C1QTNF6, C1orf216, C1orf54, C2, C20orf204, C2orf81, C5AR1, CA9, CABYR, CACNA1H, CALHM6, CAMK2N2, CATSPERQ, CAVIN3, CBS, CCBE1, CCDC102A, CCDC150, CCDC28B, CCDC74B, CCDC78, CCDC8, CCL11, CCL3, CCL5, CCL7, CCN4, CCNP, CD248, CD276, CD300A, CD300LF, CD320, CD70, CD72, CD80, CDC20, CDC25C, CDC45, CDCA3, CDCA5, CDH11, CDH2, CDK14, CDK18, CDK5R2, CDT1, CDX1, CEND1, CENPM, CENPV, CERCAM, CETP, CFAP251, CGB2, CGB5, CGB7, CGB8, CHN1, CHST10, CHST11, CHST13, CHSY3, CHTF18, CIBAR1, CILP2, CKS1B, CLDN14, CLEC11A, CLEC12A, CLEC4E, CMTM3, CNIH3, CNPY4, COL10A1, COL11A1, COL12A1, COL13A1, COL16A1, COL1A1, COL1A2, COL22A1, COL23A1, COL2A1, COL3A1, COL4A1, COL4A2, COL5A1, COL5A2, COL5A3, COL6A1, COL6A2, COL6A3, COL7A1, COL8A1, COL9A2, COLGALT1, CORT, COTL1, CPXM1, CPZ, CREB3L1, CSAG1, CSAG2, CSAG3, CSF2, CSMD2, CST1, CTHRC1, CTLA4, CTSK, CTSZ, CTXN1, CXCL10, CXCL11, CXCL13, CXCL3, CXCL5, CXCL9, CXorf49B, CYGB, CYP27B1, DACT1, DACT3, DCBLD2, DDIT3, DDX3Y, DHRS2, DISP2, DISP3, DKK1, DKKL1, DLL3, DLX1, DLX6, DMBX1, DMRTA2, DNAH14, DNAH17, DOC2A, DOK1, DRAM1, DRD4, DUSP9, DZIP1, E2F1, EFEMP2, EID2B, EIF5A2, ELFN2, ELOVL3, EME1, EMID1, EMILIN1, EMILIN2, EMP3, EN1, EN2, ENO2, ENOX1, EPHB2, EPHX4, EPOR, EPSTI1, EPYC, ERMN, ESM1, EVA1A, EVA1B, FADD, FADS1, FADS2, FADS3, FAM167B, FAM241B, FAM24B, FAP, FARP1, FBLN7, FBXO17, FBXO43, FCER1G, FCGR1A, FCGR2A, FCGR3A, FEZ1, FGF5, FHAD1, FHOD3, FIBCD1, FKBP10, FN1, FNDC1, FOXC2, FOXD1, FOXD2, FOXL1, FOXL2, FOXL2NB, FOXS1, FRMD5, FSD1, FST, FSTL3, FTH1, FXYD5, FZD2, GABBR1, GABRD, GAD1, GAL, GAP43, GATA6, GDF6, GDPD5, GFPT2, GGT5, GINS2, GJC1, GLIS1, GLT8D2, GNLY, GOLGA8B, GOLM1, GPC2, GPC6, GPR158, GPR3, GPR39, GPX7, GPX8, GREM1, GRIN2D, GRM4, GRP, GSC, GSDMD, GXYLT2, HAGHL, HAPLN3, HAVCR2, HERC5, HES4, HES7, HEY1, HEYL, HHIPL1, HHIPL2, HIC1, HJURP, HK3, HLA-F, HLX, HMGA2, HMX1, HOMER3, HOXA10, HOXA11, HOXA13, HOXB13, HOXB5, HOXB6, HOXB7, HOXB8, HOXB9, HOXC10, HOXC11, HOXC13, HOXC4, HOXC5, HOXC6, HOXC8, HOXC9, HOXD10, HOXD11, HOXD13, HSD17B14, HSD17B3, HSF2BP, HTR1D, HTRA1, HTRA3, HYI, IBSP, ICAM1, ICAM5, IDO1, IER5L, IFI30, IFI35, IFI6, IGF2BP1, IGFBP7, IGSF21, IKBIP, IL11, IL24, IL2RA, IL32, IL4I1, INHBA, INHBE, ISG15, ISLR, ISYNA1, ITGA1, ITGA11, ITGA5, ITM2C, ITPKA, JPH3, KANK4, KCNE4, KCNF1, KCNH3, KCNIP3, KCNJ8, KCNMB3, KCNMB4, KCTD17, KDELR3, KHDC1, KIAA1549L, KIAA1755, KIF12, KIF26B, KIF2C, KIF3C, KIF7, KIRREL2, KLHDC7B, KLHL35, KMO, KREMEN2, KRT8, KRT81, LAG3, LAMA1, LAMA4, LAMC2, LAMP5, LARP6, LBH, LBX2, LCAT, LGALS1, LGR5, LHB, LHX2, LHX5, LILRA3, LILRA5, LILRB4, LIMD2, LINGO1, LMX1B, LOXL1, LOXL2, LOXL3, LPCAT1, LRFN4, LRRC15, LRRC17, LRRN4, LUM, LY6E, LY6H, LY6K, LYG1, LYPD1, MAD2L2, MAGEA11, MAGEA3, MAGEA4, MAGEA6, MAGED4, MAGED4B, MAPK12, MAPK15, MARCKSL1, MARVELD1, MATN3, MC1R, MCOLN3, MCRIP1, MDK, MEIS3, MELTF, METRN, MEX3A, MFAP2, MFRP, MGAT5B, MICB, MMP1, MMP10, MMP11, MMP12, MMP13, MMP14, MMP19, MMP2, MMP23B, MMP3, MMP7, MMP9, MND1, MOV10L1, MPP2, MS4A4A, MSC, MSI1, MSR1, MSX1, MT1F, MT2A, MUC12, MXRA8, MYBL1, MYBL2, MYL9, MYO15A, MYO7B, NAT14, NEK6, NEURL3, NFKBIE, NGB, NICOL1, NID1, NID2, NKAIN4, NKX3-2, NKX6-1, NLGN2, NNMT, NOX4, NPIPB3, NPTX2, NREP, NRIP3, NRSN2, NRXN2, NTM, NUAK1, NUDT11, OBP2A, OLFML2B, OLFML3, OLR1, ONECUT2, ORC6, OTOA, OXTR, P2RX4, P3H1, P3H3, P3H4, P4HA1, P4HA3, PABPC1L, PAEP, PALM3, PARVB, PBX4, PCBP3, PCOLCE, PCSK1N, PDCD1LG2, PDGFA, PDGFRB, PDLIM7, PDPN, PDXP, PDZD7, PGF, PGGHG, PHF21B, PHLDB1, PIF1, PILRA, PIMREG, PIPOX, PKMYT1, PKN1, PLA2G7, PLAC1, PLAU, PLAUR, PLEKHG4B, PLEKHO1, PLOD1, PLOD3, PLPP4, PMEPA1, PNCK, PNMA6A, POPDC3, POSTN, PPEF1, PPP4R4, PRAF2, PRAME, PRDM8, PRELID3A, PROC, PRR16, PRR5L, PRRT2, PSD, PSMB9, PSMC3IP, PSORS1C1, PTGIR, PTH1R, PTPRN, PTPRR, PXDN, RAB20, RAB32, RAB34, RAB3IL1, RAB42, RAD54L, RAI14, RAMP1, RARRES2, RASD2, RASGEF1A, RASGRF1, RASL11B, RASSF4, RCN1, RCN3, RCOR2, RDM1, RECQL4, REEP2, RENBP, RFC4, RFLNA, RFX8, RGS4, RHBDL1, RHEBL1, RHPN1, RIMS2, RIPOR3, RNASE2, RNF175, RNF215, RNFT2, ROR2, ROS1, RPL39L, RPS4Y1, RRM2, SALL4, SAMD14, SCARF2, SCG5, SDC2, SDS, SDSL, SEC14L4, SELENOM, SEMA4F, SEMA5B, SERPINA1, SERPINE1, SERPINH1, SEZ6L2, SFRP4, SH2D2A, SH2D4B, SH2D5, SHISA2, SHISAL2A, SHOX2, SIGLEC1, SIGLEC12, SIGLEC7, SLAMF8, SLC11A1, SLC15A3, SLC16A3, SLC17A9, SLC19A1, SLC22A1, SLC26A6, SLC2A3, SLC2A6, SLC39A13, SLC45A1, SLC52A1, SLC5A12, SLC6A12, SLC7A7, SLC9A5, SMC1B, SMOC1, SMYD3, SNX10, SOCS1, SOX11, SP8, SPACA6, SPACDR, SPAG4, SPARC, SPC24, SPINDOC, SPOCD1, SPOCK1, SPP1, SPSB4, SSTR2, ST3GAL2, ST6GALNAC5, ST8SIA2, STAG3, STC2, STMN1, STMN3, STX1A, STX2, SUGCT, SULF1, SV2A, SYCE2, SYDE1, SYNDIG1, SYNGR3, TAFA5, TAGLN, TBX2, TBXA2R, TCEA2, TCF15, TDO2, TEAD2, TEDC1, TEDC2, TERT, TESMIN, TEX29, TGFB1I1, TGFB3, TGFBI, THY1, TIMP1, TINAGL1, TK1, TLCD5, TLX2, TM6SF2, TMEM119, TMEM121, TMEM130, TMEM132A, TMEM145, TMEM150B, TMEM158, TMEM200A, TMEM200B, TMEM26, TMEM263, TMEM92, TMSB10, TMSB15A, TMT1B, TNFAIP6, TNFRSF12A, TNFRSF4, TNFRSF6B, TNFSF11, TNFSF12-TNFSF13, TNFSF4, TONSL, TOX2, TPM1, TRABD2A, TREM1, TREM2, TRIM46, TRIML2, TROAP, TRPA1, TRPM2, TTYH3, TWIST1, TYROBP, UBE2C, UBE2S, UBE2T, UBXN11, UCHL1, UCN, UCN2, VAV2, VAX1, VCAN, VEGFC, VGF, VIM, VOPP1, WDR54, WDR86, WDR97, WFDC3, WNT2, YJEFN3, ZGLP1, ZIC2, ZIC5, ZNF114, ZNF469, ZNHIT2

Column: mmc5.xlsx-G4-VE-Names_of_the_transcripts_with_Gi4_-0_02
Caption: Table S5
Genes (169): ABRA, ACHE, ACTA1, ACTC1, ACTN2, ADCY2, ADH1B, AMPD1, ANKRD1, ANKRD2, ANKRD23, ANO5, APOBEC2, AQP7, ART3, ASB12, ATP1A2, ATP2A1, BEST3, CA3, CACNA1S, CACNG1, CACNG6, CALML6, CAMK2B, CAPN3, CASQ1, CASQ2, CDH15, CHRNA1, CKM, CKMT2, CLIC3, CLVS1, CMYA5, CORO6, COX7A1, CPT1B, CRNN, CRYAB, CYP21A2, CYSRT1, DDIT4L, DEFB1, DES, DOK7, DUSP26, EEF1A2, EGFL8, ENO3, EXTL1, FABP3, FITM1, FNDC5, FXYD1, GADD45G, GPD1, GPT, HRC, HSPB2, HSPB3, HSPB6, HSPB7, IP6K3, ITGB1BP2, ITIH4, JPH2, JSRP1, KBTBD12, KLHL30, KLHL41, KRT4, KRT78, LDB3, LMOD2, LMOD3, LRRC2, LRRC39, MAL, MB, MUSTN1, MYADML2, MYBPC1, MYBPC2, MYBPH, MYH1, MYH13, MYH2, MYH3, MYH6, MYH7, MYH7B, MYL1, MYL11, MYL2, MYL3, MYLK2, MYLK3, MYO18B, MYOM1, MYOM2, MYOT, MYOZ1, MYOZ2, MYOZ3, MYPN, NEB, NRAP, P2RX6, PADI2, PEBP4, PERM1, PGAM2, PLA2G2A, PLAC9, PLIN4, PNMT, PPP1R1A, PPP1R27, PRKAG3, PYGM, RAMP1, RAPSN, RORC, RPL3L, RRAD, S100A1, SCN4A, SCT, SGCA, SGCG, SH3BGR, SLC25A34, SLC2A4, SLN, SLURP1, SMCO1, SMPX, SMTNL1, SMTNL2, SRL, SRPK3, STAC3, SYNC, SYNPO2L, SYPL2, TCAP, TLCD3B, TMOD1, TMOD4, TNNC1, TNNC2, TNNI1, TNNI2, TNNT1, TNNT2, TNNT3, TPM2, TRDN, TRIM54, TRIM55, TRIM63, TRIM72, TTN, UCP3, UNC45B, XIRP1, XIRP2, ZNHIT2

Column: mmc5.xlsx-G4_VE-Names_of_the_transcripts_with_Gi4_0_01
Caption: Table S5
Genes (1177): ABCA1, ABCA12, ABCA13, ABCC1, ABCC4, ABHD2, ACAN, ACAP2, ACER2, ACKR3, ACVR1C, ADAM10, ADAM12, ADAM17, ADAM19, ADAM23, ADAM9, ADAMTS12, ADAMTS15, ADAMTS2, ADAMTS20, ADAMTS3, ADAMTS4, ADAMTS5, ADAMTS6, ADAT1, ADD2, ADD3, ADGRL3, ADNP, AFF2, AFF4, AHR, AKAP10, AKAP11, AKT3, ALDH1L2, ALMS1, ALOX15, ANAPC1, ANGPT1, ANKIB1, ANKRD17, ANKRD36B, ANKRD44, ANKRD50, ANLN, ANO1, ANTXR1, APC, APCDD1L, APOOL, AQP9, AQR, ARFGEF2, ARFGEF3, ARHGAP11A, ARHGAP11B, ARHGAP42, ARHGAP5, ARHGEF35, ARK2C, ARL10, ARL13B, ARL15, ARL5B, ARSJ, ASAH2B, ASAP1, ASAP2, ASCC3, ASH1L, ASPM, ASXL2, ATAD2, ATAD5, ATE1, ATF2, ATF7IP, ATM, ATP10D, ATP11A, ATP11B, ATP12A, ATP13A3, ATP2B1, ATP7A, ATP8B1, ATP8B2, ATR, ATRX, ATXN1L, AVPR1A, B3GNT5, B4GALNT3, BAG4, BARD1, BBX, BCAT1, BCHE, BCORL1, BDP1, BHLHA15, BICC1, BICD1, BIRC6, BLTP1, BMAL2, BMP2K, BMP8A, BMP8B, BNC1, BOD1L1, BPTF, BRCA2, BRIP1, BROX, BRPF3, BRWD3, BTAF1, BTBD8, BUB1, BUB1B, C11orf87, C1orf226, C3orf70, CA9, CACNA1B, CACNA2D1, CALB1, CALCRL, CAMK4, CARNMT1, CASP14, CASP8AP2, CASS4, CASTOR2, CBL, CBX6, CCDC144A, CCDC163, CCDC186, CCDC88A, CCN4, CCNE2, CCNI, CCNT1, CCR4, CCR8, CD109, CD300E, CD38, CD84, CDC14A, CDC14C, CDH11, CDH6, CDK12, CDK14, CDK6, CDK8, CDKL1, CDKL5, CDYL2, CELSR1, CEMIP, CEMIP2, CENPE, CENPF, CENPI, CEP135, CEP152, CEP170, CEP55, CEP85L, CEP97, CERS6, CFAP126, CFAP418, CFAP97, CGAS, CHD6, CHD9, CHRM3, CHRNA6, CHRNA7, CHRNB4, CHSY3, CIP2A, CIT, CKAP2L, CLCA2, CLCN3, CLDN16, CLMP, CLOCK, CLSPN, CMTM1, CNGB1, CNGB3, CNOT9, CNTN1, CNTN5, CNTNAP2, COL10A1, COL11A1, COL12A1, COL15A1, COL1A1, COL1A2, COL24A1, COL27A1, COL3A1, COL4A1, COL4A2, COL4A5, COL4A6, COL5A1, COL5A2, COL6A3, COL8A1, CPLANE1, CPNE8, CRACD, CRACR2A, CREBBP, CREBRF, CREG2, CRIM1, CRYBG3, CSMD2, CSNK2A3, CSRNP3, CTAGE1, CTDSPL2, CXADR, CXCL5, CXCL6, CXCL8, CYP26A1, CYP4F11, CYP4F3, CYSLTR2, DAAM1, DAAM2, DCHS2, DCUN1D1, DDI2, DDR2, DDX21, DDX60, DENND1B, DENND2C, DENND4A, DGKH, DGKI, DHX33, DIP2B, DKK1, DLEU7, DLX6, DMRT3, DMXL2, DNA2, DNAH11, DNAH17, DNAH2, DNAJC22, DNMT3B, DOC2B, DOCK1, DOCK5, DOCK7, DPP8, DPY19L1, DPY19L3, DRC11, DSC1, DSC3, DSG2, DSG3, DSG4, DTL, DUSP9, DYNC2H1, E2F7, ECT2, EDEM3, EDIL3, EGFL6, EGFR, EHF, EIF2AK2, EIF2AK3, EIF3C, ELAPOR2, ELF1, ELF4, ELK3, ELK4, ELOVL2, EMSY, ENPEP, ENTPD5, ENTPD7, EP300, EPB41L2, EPC1, EPHA7, EPS8, EPYC, ERC2, ERCC4, ERCC6L, ERCC6L2, ERN1, ESCO2, ESM1, ETV3, ETV3L, EXOC6B, EYA3, F2R, F2RL2, FADS1, FADS2, FAM114A1, FAM161A, FAM161B, FAM168A, FAM169A, FAM171B, FAM217B, FAR2, FAT1, FAT2, FAT4, FBN1, FBN2, FCAR, FER1L6, FERMT1, FGD6, FGF5, FHAD1, FHIP1A, FICD, FKBP14, FLG, FLT1, FLVCR1, FMN1, FMNL2, FN1, FNDC1, FNDC3B, FNIP2, FOLH1, FOXC2, FOXE1, FOXL2NB, FOXM1, FOXN1, FOXN2, FOXP2, FOXP3, FPR2, FRK, FRRS1, FZD6, GABRA3, GABRQ, GABRR1, GALNT10, GALNT3, GALNT4, GALNT5, GAN, GAS2L3, GASK1B, GCNT4, GJA3, GJB7, GJC1, GLI2, GLIS3, GLUD2, GMCL1, GMCL2, GNA11, GOLIM4, GPATCH11, GPATCH8, GPLD1, GPR15, GPR156, GPR157, GPR158, GPR173, GPR174, GPR176, GPR50, GPR63, GPR75, GPRC5D, GPRIN3, GREM1, GRIA3, GRIP1, GSR, GSTCD, GTF2A1, GTF2H3, GTF2I, GTF3C4, GTSE1, GUCY1A1, GUCY1A2, GUCY1B1, HACD2, HAPLN1, HAS2, HAS3, HASPIN, HEATR1, HEATR4, HEATR5A, HEATR5B, HECW2, HEG1, HELB, HELZ, HERC3, HFE, HIF1A, HIP1, HIPK2, HIPK3, HIVEP1, HLTF, HMBOX1, HMCN1, HMGA2, HMGXB4, HMMR, HNF4G, HOMER1, HORMAD1, HOXA1, HOXA10, HOXA13, HOXA5, HOXA6, HOXA7, HOXB9, HOXC10, HOXC6, HOXD10, HOXD11, HOXD13, HRH2, HS3ST3B1, HSPA13, HSPA4L, HSPG2, HTR1B, HTR7, HYDIN, IBSP, IDE, IFNLR1, IGF1R, IGF2BP1, IGF2BP2, IGF2BP3, IGF2R, IGSF3, IKZF3, IL1RAP, IL31RA, IL6R, IL6ST, IL7R, INCENP, INHBA, INSYN2B, INTS2, IPMK, IQGAP1, IQGAP3, IRF6, ITGA1, ITGA11, ITGA2, ITGA4, ITGA6, ITGA8, ITGAV, ITGB3, ITGB8, ITGBL1, ITPR3, ITPRID2, JAKMIP2, JAKMIP3, JMJD1C, KAT6A, KAT6B, KBTBD4, KBTBD7, KCNA3, KCND3, KCNG3, KCNH1, KCTD20, KDR, KIAA1549, KIAA1549L, KIAA1958, KIDINS220, KIF13A, KIF14, KIF15, KIF18A, KIF20A, KIF20B, KIF23, KIF26B, KIF27, KIF3C, KIF4B, KIRREL1, KITLG, KLF13, KLF7, KLHDC10, KLHL11, KLHL13, KLHL23, KLHL5, KLHL8, KMT2C, KMT2E, KNL1, LAMA1, LAMA3, LAMC1, LAMC2, LATS1, LAX1, LCA5, LCOR, LDLRAD3, LEPROT, LGR5, LHX1, LHX2, LIMS1, LIN52, LMBRD2, LMTK2, LNPEP, LNPK, LOX, LOXL2, LPAR3, LPAR4, LPP, LRCH3, LRP12, LRP8, LRRC15, LRRC4, LRRC58, LRRC8B, LRRK1, LTBP1, LTN1, LUM, LYPD6, MACF1, MAGEA11, MAGEA2, MAGEA3, MAGEA4, MAGEA6, MAGED4B, MAML2, MAN1A1, MAN1A2, MAN2A1, MANEA, MAP1B, MAP3K13, MAP3K2, MAP7D2, MAP9, MAPK6, MAPK8, MAST4, MATN3, MBNL3, MCC, MCM4, MCM9, MCTP1, MCTS2, MDN1, MED12L, MED13L, MELTF, MET, MEX3B, MFHAS1, MGAT5, MIB1, MICAL2, MIDEAS, MIGA1, MINDY2, MIS18BP1, MKI67, MMP1, MMP10, MMP11, MMP12, MMP13, MMP16, MMP8, MMS22L, MOB1A, MOSPD2, MPDZ, MPHOSPH9, MPZL3, MRAP2, MSMP, MTBP, MTCL2, MUC4, MXRA5, MYCBP2, MYH10, MYLK, MYO10, MYO1B, MYO5A, MYO9A, MYOF, MYSM1, N4BP2, NAV1, NBEAL1, NBPF10, NBPF14, NBPF15, NBPF3, NBPF9, NCAPD2, NCAPG2, NCAPH, NCEH1, NCOA2, NCR3LG1, NDC1, NECTIN3, NELL2, NEMP1, NETO1, NEU3, NF1, NFATC2, NFIC, NHLRC2, NHSL2, NID1, NID2, NIPA1, NIPAL1, NIPAL2, NKX1-2, NLGN4X, NLRP10, NOMO2, NOS1AP, NOS2, NOTCH3, NPAT, NPBWR1, NR2C2, NR6A1, NRCAM, NRG1, NRIP3, NRP2, NRXN3, NTM, NTRK2, NTS, NUDT10, NUP153, NUP155, NUP160, OAS3, ONECUT2, OR2A4, OSMR, OTX1, P2RX7, P2RY1, PABPC4L, PAFAH1B2, PAG1, PALM2AKAP2, PAPOLG, PAPPA, PAPSS2, PAQR3, PARD3B, PATL1, PAX5, PCDH17, PCDH19, PCDHB10, PCDHB11, PCDHB8, PCDHGA1, PCDHGA10, PCDHGA11, PCDHGA12, PCDHGA2, PCDHGA4, PCDHGA5, PCDHGA6, PCDHGA7, PCDHGA9, PCDHGB1, PCDHGB2, PCDHGB3, PCDHGB4, PCDHGB5, PCDHGB6, PCDHGB7, PCDHGC5, PCLO, PCSK5, PCSK9, PCYT1B, PDE10A, PDE3A, PDGFRB, PDP2, PDPK1, PDPR, PDZD8, PEAK1, PEDS1-UBE2V1, PEG10, PELI2, PHACTR1, PHC3, PHEX, PHF3, PHLDB2, PI15, PIEZO2, PIK3C2A, PIK3CA, PIK3CG, PIKFYVE, PKD2, PKP2, PLA2G4A, PLA2G4E, PLA2R1, PLAT, PLCB1, PLCH1, PLCXD2, PLEKHG1, PLEKHM3, PLOD2, PLPPR4, PLS1, PLSCR4, PLXNC1, PNPLA3, POFUT4, POLQ, POLR1A, POMK, POSTN, PPARGC1B, PPFIA1, PPP4R2, PPP4R4, PPTC7, PRAME, PRDM11, PREX2, PRKAR2A, PRKDC, PRKG1, PRKG2, PROSER3, PROX1, PRR11, PRRC2C, PSD3, PTAFR, PTCH1, PTHLH, PTPN13, PTPN14, PTPRD, PTPRG, PTPRH, PTPRZ1, PUS7L, PXDN, PXK, PYGO1, QSER1, RAB3B, RAD51AP1, RAD54L2, RADX, RAG1, RAI14, RALGAPA2, RAPGEF4, RAPGEF5, RAPGEF6, RASA2, RASEF, RASGRF2, RASSF3, RASSF6, RASSF8, RASSF9, RBBP5, RBL1, RBM12B, RBM43, RC3H2, RCAN3, REL, RESF1, REST, REV3L, RFX3, RGP1, RGPD3, RGPD4, RGPD5, RHOBTB3, RIF1, RIMS2, RNASE10, RNF168, RNF169, RNF217, ROCK1, ROCK2, ROR1, ROR2, ROS1, RP2, RPS6KA3, RRAGC, RREB1, RSF1, RSPRY1, RSRC1, RUMY1, RUNX1T1, RXFP1, RYR2, S1PR3, SACK1B, SACK1G, SALL1, SALL2, SALL4, SAMD12, SAMD15, SAMD4B, SAMD8, SAMD9, SAMHD1, SATB2, SBF2, SBNO1, SCN2A, SCN8A, SCN9A, SCRN1, SCUBE3, SCYL2, SDE2, SDK1, SDK2, SEC14L4, SEC24D, SECISBP2L, SEL1L3, SEMA3A, SEMA3C, SEMA3D, SEMA6D, SERINC5, SERPINE1, SERTAD4, SESN3, SESTD1, SETBP1, SFMBT2, SFRP4, SGIP1, SGO1, SGPP2, SH3PXD2B, SHANK1, SHANK2, SHOX2, SHPRH, SIGLEC6, SIPA1L3, SIRPB1, SKIC3, SKIL, SKP2, SLC10A6, SLC12A6, SLC24A2, SLC25A40, SLC28A3, SLC2A1, SLC2A10, SLC2A14, SLC30A4, SLC30A6, SLC35G1, SLC38A7, SLC39A10, SLC39A14, SLC41A2, SLC4A7, SLC5A12, SLC5A3, SLC6A15, SLC6A6, SLC7A11, SLC8A1, SLC9A7, SLCO1A2, SLCO1B3, SLCO4C1, SLFN5, SLIT2, SLITRK6, SLX4IP, SMAD9, SMARCAD1, SMC2, SMC3, SNX12, SNX29, SOAT1, SOCS7, SORL1, SOST, SOX2, SOX5, SP3, SP4, SPATA13, SPEN, SPOCK1, SPON1, SPP1, SPRED2, SPRED3, SPRY4, SPTBN1, ST6GALNAC5, STAG1, STARD4, STC1, STC2, STEAP2, STIL, STK31, STON1, STOX2, STRN, STT3B, STXBP4, SUCNR1, SULF1, SYDE2, SYNJ2, SYT1, SYT14, TAF1, TAF1A, TAF1L, TAF2, TAF4B, TANC2, TAOK1, TASOR2, TBC1D8B, TBX4, TCAF1, TCF12, TDRD5, TENM2, TET1, TET3, TFRC, TGFBRAP1, THBS1, THBS2, THSD7A, TLR3, TLR6, TMED7-TICAM2, TMEM150C, TMEM200A, TMEM200C, TMEM26, TMPPE, TMPRSS11F, TMTC1, TMTC2, TMTC3, TNC, TNFAIP3, TNFAIP6, TNFRSF10A, TNFRSF11B, TNFRSF9, TNFSF14, TNFSF15, TNFSF18, TNFSF4, TNFSF8, TNIP3, TNPO3, TOP2A, TOPBP1, TOR1AIP2, TP63, TRAM2, TRIM2, TRIM44, TRIM56, TRIM59, TRIM9, TRIO, TRPA1, TRPC4, TRPC6, TRPM7, TRPV3, TRRAP, TSC22D2, TSHZ2, TSHZ3, TSPAN18, TSPAN5, TSSK1B, TSTD2, TTBK2, TTC22, TTF2, TTK, TTYH3, TUT4, TXLNG, TXNRD1, UBXN7, UEVLD, UGCG, UGT8, UHMK1, ULBP1, ULBP3, UNC5C, UPK1B, USF3, USP12, USP49, USP51, UTP20, UTRN, VCAN, VEPH1, VGLL3, VPS13B, VPS13C, VTCN1, WDFY3, WDHD1, WDR31, WDR72, WIPF2, WNK1, WNK3, WNT2, WNT2B, WNT5A, WNT9A, WRN, WWTR1, XCR1, XRCC2, XRN1, YEATS2, YY2, ZBTB10, ZBTB26, ZBTB37, ZBTB38, ZBTB39, ZBTB41, ZC3HAV1L, ZDBF2, ZDHHC20, ZFHX3, ZFHX4, ZFP69B, ZFP92, ZFX, ZIC2, ZIC5, ZKSCAN1, ZKSCAN8, ZMAT3, ZNF107, ZNF121, ZNF124, ZNF217, ZNF236, ZNF275, ZNF28, ZNF280C, ZNF281, ZNF284, ZNF292, ZNF318, ZNF354C, ZNF366, ZNF391, ZNF426, ZNF430, ZNF462, ZNF469, ZNF484, ZNF551, ZNF609, ZNF611, ZNF619, ZNF641, ZNF678, ZNF689, ZNF699, ZNF704, ZNF710, ZNF776, ZNF791, ZNF81, ZNF813, ZNF827, ZNF860, ZSCAN23
